Gene lists read by software from the paper's tables and supplementary files (Rummagene). Names were converted to human gene symbols, whatever the organism studied; row order is not kept.

Genes (14): ART3, ASCC2, DBNL, DDX55, HAUS8, KBTBD8, KRT6A, NEIL3, PSG2, PSMD3, RAPGEF4, RFTN2, SIK3, TLE4
Column: 13148_2021_1215_MOESM1_ESM.docx-1-Gencode_Basic
Caption: found between methylation of any CpG sites and parity or preterm birth (Additional file **1**)  Additional file 1. Supplementary tables and figures

Genes (10): ART3, ASCC2, DBNL, HAUS8, KBTBD8, PSG2, PSMD3, RAPGEF4, SIK3, TLE4
Column: 13148_2021_Article_1215.nxml--Gencode_Basic
Caption: (Table 2, Additional file 1: Table S1), as was history of gestational hypertension (Table **3**)  CpG sites differentially methylated in women with a history of hypertensive disorders of pregnancy. Top 20 most significant CpG sites. Sites that met the genome-wide significance criterion (p < 5 × 10−8) for both pre-eclampsia and gestational hypertension (starred*)ASCC2HAUS8ART3SIK3ZW10;RP11-661I21.2LINC00391CYTH3;CYTH3RAPGEF4PSG2DBNLPSMD3TLE4KBTBD8MEG3

Paper: PMC8690999
